Paper: PMC12882357
Gene lists read by software from the paper's tables and supplementary files (Rummagene). Names were converted to human gene symbols, whatever the organism studied; row order is not kept.

Column: 40001_2026_Article_3837.nxml-Table_4-Genes
Genes (8): CDIPT ETFA FAM167A GDF11 LIN54 MLXIP PABPC4 SDE2
